Paper: PMC6399453
Gene lists read by software from the paper's tables and supplementary files (Rummagene). Names were converted to human gene symbols, whatever the organism studied; row order is not kept.

Column: 41598_2019_Article_40192.nxml--miRNA_182
Caption: differentiate between cochlear implant candidates with and without residual hearing with 100% accuracy (Fig. **2**)  Critical miRNA identified and predicted downstream gene expression targets for sensorineural hearing loss with and without residual hearingAKT2NFATC2ADD1AGRNAPLNBCL2L1CAMK2BCDC25ACSF1CYCSGRIN1HTR1AID1IL15RAIL7RIQSEC. 3LASP1LRRC8ALYNX1NFATC2IPPACSIN1PDGFBPGA5 (includes others)PIGQPLPP3PLTPS100A7ASIRPASLASRCTNK2TSPEARVAMP1miRNA-660AOC3APOBEC3FCDH13DNTTEXOC1FOLH1GRIN2BHIF1AKCNJ2NRCAMQPRTSAA1VDAC1Let 7a 5pFAM105AFAM96AGRPEL2KCNJ16MARS2MIR4500SLC1A4SLC38A1SMOXSYPL1ADAMTS8AGBL2DSCR8FRMD4BINTS6LPQLC2SDR42E1SLC35D2TMEM211TTLL4
Genes (36): RHOC THRA MITF KAT2B HYCC1 ADCY6 PPP1R1B RARG NT5DC3 CDC42 FOXO1 SERPINF1 BSG SC5D GJB2 MTDH IGF1R HSP90B1 STOM CD81 GDI1 SRSF2 GPX1 NFIX EPS15 GOLM2 ARCN1 FOSB TP53 UBE3A EIF4A1 XRCC6 DCTN5 PPARA IFI6 ACTG1

Column: 41598_2019_Article_40192.nxml--miRNA_-184
Genes (62): CIAO2A TTLL4 CDH13 SMOX ADD1 LRRC8A SYPL1 IL7R KCNJ2 OTULINL HTR1A GRIN2B TSPEAR PLTP NFATC2IP SLC66A1 SLC35D2 S100A7A ADAMTS8 LHFPL7 BCL2L1 SAA1 HIF1A APLN NRCAM SLC1A4 SDR42E1 CSF1 CAMK2B NFATC2 SLC38A1 SLA LYNX1 QPRT GRIN1 AGBL2 AOC3 KCNJ16 ID1 EXOC1 TNK2 CDC25A FOLH1 VDAC1 LASP1 AGRN AKT2 PIGQ PLPP3 PDGFB PACSIN1 IL15RA MARS2 DNTT SRC GRPEL2 VAMP1 INTS6L APOBEC3F CYCS FRMD4B SIRPA
